Source: Rummagene, which extracts columns of genes from supplementary tables. Genes are given as human symbols even where the study used another organism, and not in the table's order.

Genes (5): DIP2A, ZFAND3, LMO2, TRAP1, USP4
Column: main.nxml--Unnamed_0
Caption: all lineages and three other integrations in T cell and myeloid-cell lineages (Figure 4A; **Table 1**)  Integration site-specific droplet digital PCR for the integration of the GCsapM-ADA vectorPt1TRAP1ZFAND3USP4DIP2ALMO2Pt2

Paper: PMC8566957
